Source: Rummagene, which extracts columns of genes from supplementary tables. Genes are given as human symbols even where the study used another organism, and not in the table's order.

Genes (329): A4GALT, ABHD10, ACTR2, ADCY8, AGAP1, AGTR1, AKAP12, AKR1C2, AKR1C3, AKR1E2, ANXA2, AP4E1, ARAP3, ARID1B, ARL15, ARRDC3, ATF7IP, ATG4A, ATP2B4, BATF2, BCDIN3D, BCOR, BIN3, BMP4, BRF2, C11orf24, C2CD4B, CA12, CACNA1A, CALCOCO1, CAP2, CBR4, CCAR1, CCNYL1, CD300LG, CD44, CDA, CDKAL1, CDKN3, CDYL2, CHAMP1, CLMN, CLXN, CMC2, CNEP1R1, COL17A1, COL18A1, COMMD10, COPB2, CPLANE1, CPOX, CSTF3, CUTC, CYB5A, CYP2J2, DAP, DCAF12, DCBLD2, DCP2, DDHD1, DDX60, DENND1A, DEPDC1B, DKK1, DLG5, DLGAP1, DNASE2B, DPCD, DPM2, DST, DUOX1, DUSP6, E2F3, EDN1, EEF1A2, EFHD2, EIF4E3, ELL, ELL2, EPS15, EPS8, ERAP2, ERBIN, EVX1, FAABTP, FBXW4, FBXW7, FGR, FOXD2, FOXN4, FOXP1, FZD5, GABARAPL2, GALNT10, GBE1, GCNT4, GJA1, GLI3, GLIS3, GPKOW, GTF2A2, HAND1, HCCS, HIBADH, HMGA2, HMGN4, HOOK1, HOXC11, HOXC13, HS3ST1, HSBP1, HSF2, HSP90AA1, HSPB1, HTR7, ID4, IER2, IFI6, IGFL1, IGFL2, IRF2BPL, IRX2, IRX4, ISM2, ISYNA1, ITGB1BP1, ITPRID2, JARID2, KCNMB2, KHDRBS3, KIAA1586, KIF20B, KITLG, KLF14, KLF4, KLF6, LAX1, LGR5, LMO4, LRIG2, LYPLAL1, LYSMD3, MAFA, MAGI3, MAN1A1, MAPT, MARCKS, MBL2, MBNL1, MDH2, MED30, MEIS2, MGAT5, MICAL2, MID1, MID1IP1, MKLN1, MOK, MOSPD1, MPP3, MRPS22, MSRB3, MTFP1, NAALADL2, NAPG, NDEL1, NDFIP2, NDUFB7, NDUFS4, NEBL, NEDD4L, NGFR, NLN, NOL11, NOTCH3, NR2F2, NRCAM, NRG1, NRIP1, NUP155, NXPH3, OBP2B, OGA, OLFM1, P3H2, PAK5, PALLD, PATL1, PAWR, PCDH7, PDE4D, PDE8B, PDP1, PFDN1, PIK3C2B, PIP4K2A, PITPNC1, PKN2, PLA2G4A, PLEKHH2, PLK4, PLP2, PLPP3, POFUT2, POFUT3, PPP1R15B, PPP1R1C, PPP1R26, PRIMA1, PRKAA1, PRKACB, PSAT1, PTGER4, PTGES, PTGS2, PTPRF, PTPRO, PTPRR, RAB21, RAD23B, RAD51B, RAF1, RBM24, RELL2, RFX3, RHBDF2, RPA1, SAP30L, SCG2, SCHIP1, SEMA3C, SEMA6A, SERPINB5, SFR1, SHF, SHROOM1, SIGLEC12, SIRT1, SKP2, SLC10A2, SLC12A2, SLC25A3, SLC38A2, SLC38A5, SLC39A11, SMG7, SNX19, SOX4, SOX9, SPAG6, SPCS3, SPINK6, SPRED2, SPRY1, SPRY2, SPRY4, SPTLC2, SPTLC3, SRSF5, SSBP4, ST6GALNAC3, ST6GALNAC5, STAG2, STRA6, STT3B, SULT1C2, SULT1E1, SURF6, SYNE3, SYT1, TAB2, TBC1D4, TBL1X, TBL1XR1, TBX3, TCF7L2, TCP11L1, TENT4B, TGIF1, TIGD2, TLE3, TLN2, TMBIM6, TMC2, TMEM200A, TMEM242, TMEM40, TMEM47, TMEM51, TMEM67, TMPO, TNFRSF1B, TNFRSF8, TNS3, TOR1B, TP63, TTC39A, TTK, UACA, UBAC1, UBASH3B, UBE2R2, UBE2V2, UPF3A, USP24, USP25, USP3, VASH1, VEGFC, VPS4B, VPS53, VSNL1, VTI1A, WDR41, WNT16, WWC1, XIAP, XYLT1, ZBTB2, ZC3H3, ZFAT, ZFP36L1, ZFP36L2, ZFP41, ZNF207, ZNF217, ZNF343, ZNF462, ZZEF1
Column: elife-40760-fig3-data1.xlsx-Indel_gene_lists-indel_genes_all
Caption: than those same genes regulated by gained enhancers containing the wildtype sequence (Figure 3a, **Figure 3—source data 1**)  Expression of predicted target genes of enhancer indels, recurrence of indels in primary tumors, and enriched GO terms

Genes (40): AKR1C2, AKR1C3, AKR1E2, ANXA2, AP4E1, ARAP3, ATG4A, ATP2B4, BMP4, CDKN3, CLXN, COPB2, DCBLD2, DLG5, DUSP6, ERBIN, HTR7, JARID2, KITLG, KLF6, LAX1, MRPS22, NAPG, NLN, NOTCH3, NRG1, POFUT3, RAD51B, RELL2, SIRT1, SLC10A2, SLC39A11, SOX9, SPINK6, SPRY1, TNS3, UBE2V2, VSNL1, WNT16, ZFP36L1
Column: elife-40760-fig3-data1.xlsx-Indel_gene_lists-indel_genes_recurrent

Genes (321): A4GALT, ABHD10, ACTR2, ADCY8, AGAP1, AGTR1, AKAP12, AKR1C2, AKR1C3, AKR1E2, ANXA2, AP4E1, ARAP3, ARID1B, ARL15, ARRDC3, ATF7IP, ATG4A, ATP2B4, BATF2, BCDIN3D, BCOR, BIN3, BMP4, BRF2, C11orf24, C2CD4B, C5, CA12, CACNA1A, CALCOCO1, CAP2, CBR4, CCAR1, CCNYL1, CD300LG, CD44, CDA, CDKAL1, CDKN3, CDYL2, CLMN, CLXN, COL17A1, COL18A1, COMMD10, COPB2, CPLANE1, CPOX, CSTF3, CUTC, CYB5A, CYP2J2, DAP, DCAF12, DCBLD2, DCP2, DDHD1, DDX60, DENND1A, DEPDC1B, DKK1, DLG5, DLGAP1, DNASE2B, DPCD, DPM2, DST, DUOX1, DUSP6, E2F3, EDN1, EEF1A2, EFHD2, EIF4E3, ELL, ELL2, EPS15, EPS8, ERAP2, ERBIN, EVX1, FAABTP, FBXW4, FBXW7, FGR, FOXD2, FOXN4, FOXP1, FZD5, GABARAPL2, GALNT10, GBE1, GCNT4, GJA1, GLI3, GLIS3, GPKOW, GTF2A2, HAND1, HCCS, HIBADH, HMGA2, HMGN4, HOOK1, HOXC11, HOXC13, HS3ST1, HSBP1, HSF2, HSP90AA1, HSPB1, HTR7, ID4, IER2, IFI6, IGFL1, IGFL2, IRF2BPL, IRX2, IRX4, ISM2, ISYNA1, ITGB1BP1, ITPRID2, JARID2, KCNMB2, KHDRBS3, KIAA1586, KIF20B, KITLG, KLF14, KLF4, KLF6, LAX1, LGR5, LMO4, LRIG2, LYPLAL1, LYSMD3, MAFA, MAGI3, MAN1A1, MAPT, MARCKS, MBL2, MBNL1, MDH2, MED30, MEIS2, MGAT5, MICAL2, MID1, MID1IP1, MKLN1, MOSPD1, MPP3, MRPS22, MSRB3, MTFP1, NAALADL2, NAPG, NDEL1, NDFIP2, NDUFB7, NDUFS4, NEBL, NEDD4L, NGFR, NLN, NOL11, NOTCH3, NR2F2, NRCAM, NRG1, NRIP1, NUP155, NXPH3, OBP2B, OGA, OLFM1, P3H2, PAK5, PALLD, PATL1, PAWR, PCDH7, PDE4D, PDE8B, PDP1, PFDN1, PIK3C2B, PIP4K2A, PITPNC1, PKN2, PLA2G4A, PLEKHH2, PLK4, PLP2, PLPP3, POFUT2, POFUT3, PPP1R15B, PPP1R1C, PRIMA1, PRKAA1, PRKACB, PSAT1, PTGER4, PTGES, PTGS2, PTPRF, PTPRO, PTPRR, RAB21, RAD23B, RAF1, RBM24, RELL2, RFX3, RHBDF2, RPA1, SAP30L, SCG2, SCHIP1, SEMA3C, SEMA6A, SERPINB5, SHF, SHROOM1, SIGLEC12, SIRT1, SKP2, SLC10A2, SLC12A2, SLC25A3, SLC38A2, SLC38A5, SLC39A11, SMG7, SNX19, SOX4, SOX9, SPAG6, SPCS3, SPINK6, SPRED2, SPRY1, SPRY2, SPRY4, SPTLC2, SPTLC3, SRSF5, SSBP4, ST6GALNAC3, ST6GALNAC5, STAG2, STRA6, STT3B, SULT1C2, SULT1E1, SURF6, SYT1, TAB2, TBC1D4, TBL1X, TBL1XR1, TBX3, TCF7L2, TCP11L1, TENT4B, TGIF1, TIGD2, TLE3, TLN2, TMBIM6, TMC2, TMEM200A, TMEM40, TMEM47, TMEM51, TMEM67, TMPO, TNFRSF1B, TNFRSF8, TNS3, TOR1B, TP63, TTC39A, TTK, UACA, UBAC1, UBASH3B, UBE2R2, UBE2V2, UPF3A, USP24, USP25, USP3, VASH1, VEGFC, VPS4B, VPS53, VSNL1, VTI1A, WDR41, WNT16, WWC1, XIAP, XYLT1, ZBTB2, ZC3H3, ZFAT, ZFP36L1, ZFP36L2, ZFP41, ZNF207, ZNF217, ZNF343, ZNF462, ZZEF1
Column: elife-40760-fig3-data1.xlsx-GSEA_GO_enh_indels-Unnamed_1

Genes (40): AKR1C2, AKR1C3, AKR1E2, ANXA2, AP4E1, ARAP3, ATG4A, ATP2B4, BMP4, C5, CDKN3, CLXN, COPB2, DCBLD2, DLG5, DUSP6, ERBIN, HTR7, JARID2, KITLG, KLF6, LAX1, MRPS22, NAPG, NLN, NOTCH3, NRG1, POFUT3, RELL2, SIRT1, SLC10A2, SLC39A11, SOX9, SPINK6, SPRY1, TNS3, UBE2V2, VSNL1, WNT16, ZFP36L1
Column: elife-40760-fig3-data1.xlsx-GSEA_GO_recur_enh_indels-Unnamed_1

Paper: PMC6374075
